Paper: PMC7870655
Gene lists read by software from the paper's tables and supplementary files (Rummagene). Names were converted to human gene symbols, whatever the organism studied; row order is not kept.

Column: 41439_2021_Article_140.nxml--Gene_name; 41439_2021_Article_140.nxml--Genes
Caption: the functional effects of Path/LPath classifications (Supplementary Table 2) and the VUS classifications (Table **3**)  Comparison of FATHMM, SIFT, PolyPhen2, and CADD predications and scores for VUSATMATRAXIN2BRCA1BRCA2CHEK2FANCBFANCD2FANCIMC1RMLH1MSH6MUTYHPALB2POLERECQL4SDHBSLX4SMARCA4TSHRWRAP53XRCC2
Genes (22): ATM, ATR, AXIN2, BRCA1, BRCA2, CHEK2, FANCB, FANCD2, FANCI, MC1R, MLH1, MSH6, MUTYH, PALB2, POLE, RECQL4, SDHB, SLX4, SMARCA4, TSHR, WRAP53, XRCC2
